Paper: PMC13597510 (part 1 of 2)
Source: Rummagene, which extracts columns of genes from supplementary tables. Genes are given as human symbols even where the study used another organism, and not in the table's order.

Column: 41467_2026_75231_MOESM10_ESM.xlsx-Supplementary_Data_8-names
Genes (41): ABCB1 ABLIM1 ANXA1 ARHGDIB ARL17B ATP5MC2 B2M BCL2 CCL4L2 CD69 CTSC DDX3Y DNAJA1 EEF1A1 FAU FCER1G GZMM HLA-A HLA-C HNRNPA1 IER2 IL7R ITM2A JUN JUNB LPP NACA NDUFA3 PPDPF RACK1 RSRP1 SEC62 SEMA4D SLC2A3 SMDT1 THEMIS TMIGD2 TMSB4X TOMM7 TPT1 UBA52

Column: 41467_2026_75231_MOESM11_ESM.xlsx-Supplementary_Data_9-names
Genes (1686): A1BG AATF ABCC1 ABCD2 ABHD17A ABI3 ABRACL ACAA2 ACAP1 ACBD3 ACIN1 ACTB ACTG1 ACTR2 ACTR3 ADA2 ADAM8 ADAR ADARB1 ADD1 ADNP ADRB1 ADRM1 AFF4 AGFG1 AGFG2 AGTRAP AHNAK AHR AIMP1 AIP AKAP13 AKIRIN1 AKT1 ALG13 ALKBH5 ALOX5AP ALYREF AMD1 AMFR AMZ2 ANAPC11 ANAPC16 ANAPC5 ANKRD11 ANKRD13D ANP32A ANP32B ANP32E ANTKMT ANXA1 ANXA11 ANXA2 ANXA5 ANXA6 AOAH AP2M1 APBB1IP APOBEC3G APRT ARAF ARCN1 ARF1 ARF4 ARF5 ARF6 ARGLU1 ARHGAP30 ARHGAP4 ARHGAP45 ARHGAP9 ARHGDIA ARHGEF1 ARID5B ARIH1 ARL2 ARL2BP ARL4A ARL4C ARL5B ARL6IP1 ARL6IP4 ARL6IP5 ARL8A ARLN ARPC1B ARPC2 ARPC3 ARPC4 ARPC5 ARPC5L ARRB2 ARRDC1 ARRDC2 ASB2 ASF1A ATF3 ATF4 ATF6B ATG3 ATP1A1 ATP1B3 ATP2A3 ATP2B1 ATP5F1A ATP5F1D ATP5F1E ATP5IF1 ATP5MC1 ATP5MC2 ATP5MC3 ATP5ME ATP5MF ATP5MG ATP5MJ ATP5MK ATP5PB ATP5PD ATP5PF ATP5PO ATP6V0C ATP6V0E1 ATP6V1F ATP6V1G1 ATXN2L ATXN7L3B AURKAIP1 AUTS2 B2M B3GALT6 B3GNT2 B4GALT1 BACC1 BACH2 BANF1 BAX BBLN BCAP31 BCAS2 BCL2A1 BCL3 BCL7C BCL9L BCLAF1 BCOR BDP1 BHLHE40 BICDL1 BIN1 BIN2 BLMH BLOC1S1 BLOC1S4 BMI1 BNIP2 BOD1L1 BORCS5 BPTF BRD1 BRD10 BRD2 BRD4 BRD7 BRI3 BRK1 BST2 BTBD6 BTF3 BTG2 BUD31 BZW1 C11orf58 C11orf68 C19orf53 C1QBP C1orf122 C21orf91 C9orf78 CACYBP CALM1 CALM2 CALM3 CANX CAP1 CAPG CAPNS1 CAPRIN1 CAPZA1 CAPZB CARD16 CASC3 CAST CBLB CBX3 CBX4 CCDC107 CCDC12 CCDC59 CCDC71L CCDC85B CCDC92 CCL4 CCL4L2 CCL5 CCM2 CCND2 CCND3 CCNDBP1 CCNL1 CCNQ CCNT1 CCNY CCPG1 CCR6 CCT4 CCT5 CD164 CD2 CD244 CD247 CD27 CD37 CD3D CD3E CD3G CD4 CD44 CD48 CD5 CD52 CD53 CD55 CD6 CD63 CD69 CD7 CD81 CD96 CD99 CDC25B CDC26 CDC34 CDC42 CDC42EP3 CDC42SE1 CDH17 CDIP1 CDK13 CDK17 CDK2AP2 CDK9 CDKN1B CDKN2AIP CDKN2D CDR2 CDV3 CEBPB CEBPZ CELF2 CEMIP2 CERK CERS2 CFL1 CGGBP1 CHCHD10 CHCHD2 CHD1 CHKB CHLSN CHMP1B CHMP2A CHMP3 CHMP4A CHMP7 CHN2 CHURC1 CIAO2B CIB1 CIRBP CISD3 CISH CITED2 CIZ1 CKLF CKS2 CLEC2B CLEC2D CLIC1 CLIC5 CLK1 CLNK CLPTM1L CLTA CLTB CLTC CMC2 CMPK1 CMTM3 CMTM6 CNN2 CNOT11 CNOT2 CNOT6L COMMD6 COMMD7 COMMD8 COMT COPE COPS9 CORO1A CORO1B CORO7 COTL1 COX17 COX4I1 COX5A COX5B COX6A1 COX6B1 COX6C COX7A2 COX7A2L COX7B COX7C COX8A COXFA4 CPNE1 CREB1 CREM CRIP1 CRLF3 CRYBG1 CSK CSNK1A1 CSNK1G2 CSNK2A2 CSRNP1 CSTB CTBP1 CTCF CTDNEP1 CTDSP1 CTDSP2 CTNNB1 CTR9 CTSB CTSC CTSW CTSZ CUL3 CUTA CWC15 CWC22 CXCR3 CXCR5 CXCR6 CXXC5 CYB561D2 CYBA CYC1 CYCS CYFIP2 CYLD CYTIP DAD1 DAP3 DAXX DAZAP1 DAZAP2 DBF4 DBI DBN1 DBP DCAF15 DCAF5 DDB1 DDIT4 DDT DDX17 DDX18 DDX24 DDX39B DDX3X DDX3Y DDX5 DDX6 DECR1 DEF6 DEK DENND1C DENND2D DEXI DGKA DGKZ DHRS7 DHX36 DIAPH1 DMAC1 DNAJA1 DNAJB1 DNAJC21 DNAJC7 DNLZ DNM2 DNMT1 DNPH1 DNTTIP2 DOCK5 DOK2 DPM3 DPP4 DPY30 DRAP1 DSTN DUS1L DUSP1 DUSP2 DUSP23 DUSP4 DUSP5 DUT DYNLL1 DYNLRB1 DYRK2 E2F4 ECH1 ECHS1 ECI1 EDF1 EEF1A1 EEF1B2 EEF1D EEF1G EEF2 EEIG2 EFHD2 EGLN1 EGR1 EHBP1L1 EHD1 EID1 EIF1 EIF1B EIF2A EIF2S2 EIF3A EIF3B EIF3D EIF3E EIF3F EIF3G EIF3H EIF3K EIF3L EIF4A1 EIF4A2 EIF4A3 EIF4B EIF4E3 EIF4EBP2 EIF4G2 EIF5 EIF6 ELK4 ELOB ELOC ELOF1 EML4 EMP3 ENO1 ENTR1 ENY2 EOMES EPC2 EPRS1 ERCC5 ERGIC3 ERN1 ERP29 ESYT1 ESYT2 ETF1 ETFB ETHE1 ETS1 ETV3 EVI2A EVL EXOSC6 FABP5 FAM107B FAM110A FAM117A FAM162A FAM174C FAM241A FAM3C FAM43A FAM50A FAM53C FAM89B FASLG FAU FBL FBRS FBRSL1 FBXL3 FBXL6 FBXO2 FBXO33 FCER1G FCGR3A FERMT3 FIP1L1 FIS1 FKBP11 FKBP5 FKBP8 FLNA FLOT1 FLOT2 FLT3LG FMNL1 FMNL3 FOS FOSB FOSL2 FOXP1 FOXP3 FURIN FUS FXYD5 FYB1 FYN G3BP2 GABARAP GABARAPL2 GADD45A GADD45B GADD45GIP1 GALNT1 GAPDH GATA3 GBP5 GCSH GDI2 GID8 GIMAP1 GIMAP2 GIMAP4 GIMAP5 GIMAP7 GIPC1 GLCCI1 GLOD4 GLRX5 GLS GMFG GNA13 GNAI2 GNAQ GNAS GNB1 GNB2 GNG5 GNLY GOLGA8A GOLPH3 GOPC GPCPD1 GPI GPR15 GPR171 GPR174 GPR65 GPR68 GPRIN3 GPS2 GPSM3 GPX1 GPX4 GRAMD1A GRB2 GRHPR GRK2 GRK6 GRSF1 GSK3A GSPT1 GSTK1 GTF2B GTF3A GTPBP6 GUK1 GYG1 GZMA GZMB H1-10 H1-2 H1-3 H1-4 H2AC20 H2AX H2AZ1 H2AZ2 H3-3A H3-3B H3C4 H4C3 HADHA HAPSTR1 HAT1 HAX1 HCLS1 HCST HDAC1 HDAC7 HDGF HEBP2 HECA HEG1 HIC1 HIGD2A HIKESHI HINT1 HIPK2 HLA-A HLA-B HLA-C HLA-DMA HLA-DPA1 HLA-DPB1 HLA-E HMGA1 HMGB1 HMGN1 HMGN2 HNRNPA1 HNRNPA2B1 HNRNPA3 HNRNPAB HNRNPC HNRNPD HNRNPDL HNRNPF HNRNPH3 HNRNPK HNRNPL HNRNPR HNRNPU HNRNPUL2 HOOK2 HP1BP3 HPCAL1 HRAS HSP90AA1 HSP90B1 HSPA1A HSPA1B HSPA5 HSPA8 HSPA9 HSPB1 HTATSF1 HTT ICAM3 ID2 ID3 IDI1 IDS IER2 IER5 IER5L IFI27L2 IFITM1 IFITM2 IFITM3 IFNG IFRD1 IFT25 IFT27 IGFLR1 IK IL16 IL23R IL27RA IL2RB IL2RG IL32 IL4I1 IL6R IL6ST IL7R IMP3 IMPDH1 ING1 INO80D INO80E INPP4B INSIG1 INTS6 IP6K2 IPCEF1 IQGAP2 IRF1 IRF2 IRF2BP2 IRF3 IRF4 ISCU ISG15 ISG20 ITGAL ITGB1BP1 ITGB2 ITGB7 ITK ITM2A ITM2B ITM2C IVNS1ABP JADE1 JADE2 JAK3 JMJD6 JMY JPT1 JTB JUN JUNB JUND KANSL1 KBTBD2 KCMF1 KDM6B KGD4 KHDRBS1 KIAA2013 KIF2A KIF5B KIR2DL4 KLF10 KLF13 KLF6 KLRB1 KLRC1 KLRC2 KLRD1 KLRG1 KLRK1 KMT2A KMT2B KMT5B KPNA4 KRAS KRCC1 KRT10 KRTCAP2 LAMP1 LAMTOR4 LAPTM5 LASP1 LAT LAT2 LATS1 LAYN LBH LCK LCP1 LCP2 LDB1 LDHA LDLRAP1 LENG1 LGALS1 LGALS3 LIMD2 LIME1 LIMK1 LIMS1 LLGL2 LMAN2 LNPEP LRP10 LSM10 LSM14A LSM14B LSM2 LSM3 LSM4 LSM5 LSM6 LSM7 LSM8 LSP1 LSR LST1 LTB LTBP3 LY6E LY9 LYSMD2 M6PR MAD2L2 MAFF MAGED2 MAGOH MAL MAML1 MAN1C1 MAP1LC3B MAP2K2 MAP2K4 MAP3K2 MAP4K1 MAP4K4 MAP7D1 MAPK12 MAPK1IP1L MAPK9 MAPKAPK2 MAPKAPK3 MARCHF2 MARCHF7 MARCHF9 MARCKSL1 MAT2A MAT2B MATK MATR3 MAZ MBD2 MBOAT7 MCAM MCL1 MCMBP MDFIC MEA1 MED4 MEF2D MESD METAP2 METRN METRNL METTL26 METTL5 MEX3C MGAT4B MGST3 MICOS10 MICOS13 MIDEAS MIDN MIEN1 MIER1 MIF MKNK2 MMADHC MMP24OS MNAT1 MOB1A MOGS MORC3 MORF4L1 MORF4L2 MOSPD3 MPC1 MPHOSPH8 MRFAP1 MRGBP MRPL11 MRPL20 MRPL27 MRPL3 MRPL33 MRPL41 MRPL43 MRPL51 MRPL52 MRPL54 MRPL57 MRPS21 MRPS30 MRPS33 MRPS6 MT2A MTA2 MTDH MTLN MTPN MXD4 MXRA7 MYADM MYBL1 MYH9 MYL12A MYL12B MYL6 MYLIP MZF1 MZT2A MZT2B N4BP1 N4BP2L2 NAA38 NACA NAF1 NAMPT NAP1L4 NASP NAXE NBL1 NBR1 NCOA1 NCR2 NDFIP1 NDUFA1 NDUFA11 NDUFA12 NDUFA2 NDUFA3 NDUFAB1 NDUFAF3 NDUFB10 NDUFB11 NDUFB2 NDUFB3 NDUFB4 NDUFB7 NDUFB8 NDUFB9 NDUFC1 NDUFC2 NDUFS5 NDUFS6 NDUFS7 NDUFS8 NDUFV2 NEDD8 NEDD9 NELFB NENF NEU1 NFATC1 NFATC2 NFATC3 NFE2L2 NFKB1 NFKB2 NFKBIA NFKBIZ NFYB NGLY1 NHERF1 NHERF2 NHP2 NIBAN1 NICOL1 NIFK NKG7 NLRP1 NME2 NME3 NOL7 NONO NOP10 NOP53 NOSIP NPTN NR1D2 NR4A1 NR4A2 NR4A3 NRBP1 NSA2 NSMCE3 NUCB2 NUCKS1 NUCLEOLIN NUDC NUDT3 NUFIP2 NUMA1 NXT1 OAT OAZ1 OCIAD1 OCIAD2 ODC1 OGFR ORAI1 OSBP OST4 OSTC OTUD5 P2RY10 PA2G4 PABPC1 PABPN1 PAG1 PAIP1 PAK2 PAPOLA PARK7 PARP1 PARP10 PARP4 PARP8 PAXX PBRM1 PBX4 PBXIP1 PCBP1 PCBP2 PCED1B PCF11 PCM1 PCNX1 PDCD1 PDCD4 PDCD5 PDCD6 PDCD7 PDE3B PDE4B PDE7A PDIA3 PDIA4 PDLIM2 PDXK PEBP1 PELP1 PER1 PET100 PEX6 PFDN2 PFDN5 PFN1 PGAP6 PGK1 PGLS PHACTR2 PHF1 PHF23 PHGR1 PHLDA1 PHPT1 PHTF1 PHYKPL PIAS1 PIK3AP1 PIK3CD PIK3IP1 PIK3R1 PIM1 PIM2 PIN1 PJA2 PKM PKN1 PLAAT4 PLCB1 PLCG1 PLEK PLEKHA3 PLEKHF1 PLEKHO1 PLP2 PLPP1 PMEPA1 PNKP PNN PNP PNPLA2 PNPLA8 PNRC1 PNRC2 POLD4 POLE3 POLG POLR1D POLR1H POLR2A POLR2F POLR2G POLR2I POLR2K POLR2L POLR3GL POMC PPCS PPDPF PPIA PPIB PPIG PPIL4 PPM1G PPP1CA PPP1CB PPP1CC PPP1R10 PPP1R11 PPP1R14B PPP1R15A PPP1R18 PPP1R35 PPP1R7 PPP2R1A PPP2R5A PPP2R5C PPP4R3A PPP6R1 PRDX1 PRDX2 PRDX5 PRELID1 PRKACB PRKAR1A PRKCSH PRMT9 PRNP PRPF6 PRPF8 PRR13 PRR5 PRRC2A PRRC2B PSD4 PSENEN PSIP1 PSMA2 PSMA3 PSMA5 PSMA6 PSMA7 PSMB1 PSMB10 PSMB3 PSMB6 PSMB8 PSMB9 PSMC5 PSMC6 PSMD4 PSMD8 PSME1 PSME2 PSTPIP1 PTBP1 PTMA PTP4A2 PTPN18 PTPN6 PTPN7 PTPRC PTTG1 PURA PVRIG PYCARD PYCR2 QKI R3HDM4 RAB14 RAB18 RAB21 RAB22A RAB2A RAB5C RABAC1 RABL6 RAC1 RAC2 RACK1 RALBP1 RALGDS RALY RAN RANBP2 RANBP9 RAP1B RASA2 RASAL3 RASGEF1B RASGRF2 RASGRP1 RASSF1 RASSF5 RASSF7 RBBP4 RBBP6 RBCK1 RBIS RBL2 RBM15B RBM22 RBM23 RBM25 RBM27 RBM3 RBM38 RBM4 RBM8A RBMS1 RBMX RBX1 RCAN3 RCOR1 REEP5 REL RELA REPIN1 RER1 REST RETREG2 REX1BD REXO1 RFTN1 RGCC RGL4 RGS1 RGS10 RGS14 RGS19 RGS2 RHEB RHOA RHOC RHOF RHOG RHOH RMND5A RNASEK RNASET2 RNF125 RNF138 RNF139 RNF167 RNF168 RNF187 RNF213 RNF220 RNF4 RNF44 RNF5 RNF7 RNPEPL1 RNPS1 RO60 ROMO1 RORA RRAS RRAS2 RRP36 RSL1D1 RSL24D1 RSRP1 RTRAF RWDD1 S100A10 S100A11 S100A4 S100A6 S1PR4 SAFB2 SAMHD1 SAMSN1 SAP18 SAP30L SARS1 SASH3 SAT1 SBDS SCAMP2 SCML4 SDCBP SDF2L1 SDHAF2 SEC11A SEC11C SEC61B SEC61G SEC62 SELENOF SELENOH SELENOK SELENOM SELENOS SELENOT SELENOW SELPLG SEM1 SEPTIN1 SEPTIN7 SEPTIN9 SERBP1 SERF2 SERPINB1 SERPINB6 SERPINB9 SERTAD1 SESN3 SET SF3B2 SF3B4 SF3B5 SF3B6 SFPQ SH2D1B SH2D3C SH3BGRL SH3BGRL3 SH3BP1 SH3GL1 SH3GLB2 SH3KBP1 SHFL SHISA5 SHOC2 SIAH2 SIGIRR SIK1 SIK3 SIPA1 SIRAL2 SIRPG SIRT1 SKAP1 SLA SLA2 SLAMF1 SLAMF7 SLC16A7 SLC25A28 SLC25A6 SLC2A3 SLC2A4RG SLC35D2 SLC38A2 SLC4A10 SLC75A1 SLFN5 SLIRP SLK SLTM SMAP1 SMAP2 SMARCC2 SMARCD2 SMARCE1 SMCHD1 SMDT1 SMIM26 SMIM29 SMIM3 SNF8 SNRK SNRPB SNRPB2 SNRPD2 SNRPD3 SNRPF SNRPG SNRPN SNTB1 SNU13 SNX3 SNX5 SNX6 SOCS1 SOCS3 SOD1 SON SP3 SPCS1 SPCS2 SPCS3 SPN SPNS3 SPOCK2 SPRY1 SPSB3 SPTAN1 SPTBN1 SQSTM1 SREK1 SRGN SRI SRM SRP14 SRP19 SRP9 SRPRA SRRM1 SRRM2 SRSF2 SRSF3 SRSF4 SRSF5 SRSF7 SRSF9 SS18L2 SSB SSBP1 SSBP2 SSBP4 SSH2 SSNA1 SSR2 SSR4 SSU72 ST13 ST8SIA1 STAMBPL1 STAT1 STAT5B STING1 STK10 STK17A STK17B STK24 STK26 STK4 STN1 STT3B STUB1 STX4 SUB1 SUCO SUMO2 SUN2 SUPT16H SUPT20H SURF4 SUSD3 SUZ12 SVIP SYF2 SYNGR3 SYNRG SYS1 SYTL1 SYTL2 SYTL3 TAB2 TACC1 TADA3 TAF10 TAF7 TAGLN2 TALDO1 TANC2 TAP1 TAPBP TARDBP TASOR TAX1BP1 TBC1D10C TBCA TBCB TBCD TBX21 TC2N TCEA1 TCF7 TCP1 TENT5C TERF2IP TGFB1 TGFBR1 TGOLN2 THAP11 THAP12 THOC7 THRAP3 THUMPD1 TIAL1 TIGIT TIMP1 TIPARP TLE5 TLN1 TM9SF2 TM9SF3 TMA7 TMBIM4 TMBIM6 TMC6 TMC8 TMCO1 TMED10 TMED5 TMEM123 TMEM127 TMEM134 TMEM14B TMEM14C TMEM184C TMEM230 TMEM238 TMEM248 TMEM250 TMEM256 TMEM258 TMEM259 TMEM35B TMEM50A TMEM50B TMIGD2 TMPO TMSB10 TMSB4X TMUB1 TNFAIP3 TNFAIP8 TNFRSF14 TNFRSF1A TNFRSF25 TNFRSF4 TNFSF12 TNFSF14 TNFSF9 TNIP1 TNRC6C TOMM20 TOMM5 TOMM6 TOMM7 TOP2B TOR1AIP1 TOX2 TP53I13 TPI1 TPM3 TPM4 TPRG1L TPST2 TPT1 TRA2B TRADD TRAF3IP3 TRAM1 TRAPPC1 TRAPPC10 TRAPPC5 TRIM28 TRIM44 TRIM8 TRIR TRMT112 TSC22D2 TSC22D3 TSC22D4 TSPO TSPYL1 TSPYL2 TSR3 TSTD1 TTC19 TTC39C TUBA1A TUBA1B TUBA1C TUBB TUBB4B TXK TXN TXNDC17 TXNIP TXNL4A TZMP1 U2AF1 U2AF1L4 U2SURP UBA52 UBAC1 UBALD2 UBASH3A UBB UBC UBE2B UBE2D2 UBE2I UBE2L6 UBE2M UBE2R2 UBE2S UBE2V1 UBE2Z UBE3A UBL5 UBQLN1 UBTF UCP2 UFC1 UFM1 UPF1 UPF3A UPP1 UQCR10 UQCR11 UQCRB UQCRH UQCRQ URI1 USP11 USP16 USP22 USP36 USP7 UXT VAMP2 VAMP5 VAMP8 VASP VCP VDAC1 VEGFB VIM VKORC1 VOPP1 VPS28 VPS29 VPS37B VPS4B VSIR VTI1B WAPL WAS WASF2 WDR1 WDR33 WDR82 WDR83OS WIPF1 WRNIP1 WTAP XBP1 XCL1 XCL2 XRCC5 YBX1 YES1 YPEL3 YPEL5 YTHDC1 YTHDF1 YWHAB YWHAE YWHAH YWHAQ YWHAZ YY1 ZAP70 ZBED5 ZBTB1 ZBTB16 ZBTB25 ZBTB4 ZBTB7A ZC3H12A ZC3H15 ZDHHC18 ZEB2 ZFAND5 ZFP36 ZFP36L1 ZFPM1 ZMIZ1 ZMYND11 ZNF217 ZNF24 ZNF267 ZNF276 ZNF331 ZNF639 ZNF652 ZNF683 ZNF706 ZNF800 ZNF831 ZNHIT1 ZNRF1 ZNRF2 ZRANB2 ZSWIM6 ZYX

Column: 41467_2026_75231_MOESM12_ESM.xlsx-Supplementary_Data_10-names
Genes (2059): A1BG AATF ABCB1 ABCE1 ABCF1 ABHD14A ABHD14B ABHD17A ABI3 ABLIM1 ABRACL ACADM ACAP1 ACBD3 ACIN1 ACLY ACP1 ACTB ACTG1 ACTN4 ACTR2 ACTR3 ADA ADA2 ADAM8 ADAR ADARB1 ADD1 ADH5 ADNP ADRB1 ADRM1 AGAP2 AGFG1 AGFG2 AGTRAP AHCYL1 AHNAK AHR AIMP1 AIP AKAP13 AKAP8L AKIRIN1 AKT1 ALKBH7 ALOX5AP ALYREF AMD1 AMZ2 ANAPC11 ANAPC16 ANKRD13D ANKRD44 ANP32A ANP32B ANP32E ANTKMT ANXA1 ANXA11 ANXA5 ANXA6 AOAH AP1M1 AP2B1 AP2M1 AP2S1 AP3D1 APH1A API5 APLP2 APMAP APOBEC3C APOBEC3G APOBR APRT AQP3 ARAF ARCN1 ARF1 ARF4 ARF5 ARF6 ARHGAP30 ARHGAP4 ARHGAP45 ARHGAP9 ARHGDIA ARHGDIB ARHGEF1 ARHGEF6 ARID5B ARIH1 ARL2 ARL2BP ARL4C ARL5B ARL6IP1 ARL6IP4 ARL6IP5 ARLN ARPC1B ARPC2 ARPC3 ARPC4 ARPC5 ARPC5L ARRB1 ARRB2 ARRDC2 ASAH1 ASF1A ATF3 ATF4 ATF7IP ATIC ATMIN ATP1A1 ATP1B3 ATP2A2 ATP2A3 ATP2B1 ATP2B4 ATP5F1A ATP5F1B ATP5F1C ATP5F1D ATP5F1E ATP5IF1 ATP5MC1 ATP5MC2 ATP5MC3 ATP5ME ATP5MF ATP5MG ATP5MJ ATP5MK ATP5PB ATP5PD ATP5PF ATP5PO ATP6AP2 ATP6V0B ATP6V0C ATP6V0E1 ATP6V1F ATP6V1G1 ATP8A1 ATPAF1 ATRAID ATXN1 ATXN10 ATXN2L AURKAIP1 AUTS2 B2M B3GNT2 BACC1 BACH2 BAG6 BANF1 BAX BBLN BCAP31 BCAS2 BCCIP BCL7C BCOR BHLHE40 BICDL1 BIN1 BIN2 BIRC2 BIRC3 BLMH BLOC1S1 BLOC1S2 BNIP2 BOD1L1 BOLA3 BORCS5 BRD2 BRD4 BRD7 BRI3 BRK1 BSG BST2 BTBD2 BTF3 BTG2 BZW1 C11orf58 C11orf68 C12orf57 C19orf53 C1D C1GALT1 C1QBP C1orf162 C21orf91 C9orf78 CA10 CACYBP CALCOCO2 CALM1 CALM2 CALM3 CALR CAMTA1 CANX CAP1 CAPN2 CAPNS1 CAPRIN1 CAPZA1 CAPZB CARD16 CASP1 CASP4 CASP8 CBFB CBLB CBX3 CBX4 CCDC107 CCDC12 CCDC59 CCDC85B CCDC92 CCL3L3 CCL4L2 CCL5 CCM2 CCND2 CCND3 CCNDBP1 CCNI CCNL1 CCNT1 CCNY CCR6 CCT2 CCT3 CCT4 CCT5 CCT6A CCT7 CD160 CD164 CD2 CD244 CD27 CD28 CD37 CD3D CD3E CD3G CD4 CD40LG CD44 CD46 CD47 CD48 CD5 CD52 CD53 CD55 CD58 CD6 CD63 CD69 CD74 CD81 CD82 CD8A CD8B CD99 CDC34 CDC40 CDC42 CDC42EP3 CDC42SE1 CDC5L CDC73 CDIP1 CDIPT CDK17 CDK2AP2 CDK9 CDKN1B CDKN2D CDR2 CDV3 CEBPZ CELF2 CEMIP2 CEP250 CERK CERS2 CFDP1 CFL1 CGGBP1 CHCHD1 CHCHD10 CHCHD2 CHCHD5 CHD1 CHKB CHLSN CHMP1B CHMP2A CHMP4A CHN2 CHURC1 CIAO2B CIB1 CIRBP CISD3 CISH CITED2 CIZ1 CKLF CKS2 CLDND1 CLEC2B CLIC1 CLIC5 CLPTM1L CLTA CLTC CMC2 CMPK1 CMTM3 CMTM6 CNBP CNIH4 CNN2 CNOT11 CNOT2 CNOT6L CNPY3 COA1 COMMD6 COMMD7 COMT COPB1 COPB2 COPE COPS3 COPS6 COPS9 COPZ1 CORO1A CORO1B COTL1 COX14 COX17 COX20 COX4I1 COX5A COX5B COX6A1 COX6B1 COX6C COX7A2 COX7A2L COX7B COX7C COX8A COXFA4 CPNE3 CREB1 CREM CRIP1 CRY1 CRYBG1 CSDE1 CSGALNACT2 CSK CSKMT CSMD1 CSNK1A1 CSNK1G2 CSNK2A2 CSNK2B CSRNP1 CST7 CSTB CTBP1 CTCF CTDNEP1 CTDSP1 CTDSP2 CTLA4 CTNNB1 CTR9 CTSB CTSC CTSD CTSH CTSS CTSW CTSZ CUTA CWC15 CXCR3 CXCR6 CXXC5 CYBA CYFIP2 CYLD CYTIP DAD1 DAP3 DAXX DAZAP1 DAZAP2 DBI DBNL DBP DCAF15 DCAF7 DCTD DCTN3 DCXR DDB1 DDIT4 DDOST DDRGK1 DDT DDX18 DDX21 DDX24 DDX39B DDX3X DDX3Y DDX5 DDX50 DDX6 DEF6 DEGS1 DEK DENND1C DENND2D DENR DERL1 DGCR6L DGKZ DGUOK DHRS7 DHX36 DHX9 DIAPH1 DIPK1A DMAC1 DNAJA1 DNAJA2 DNAJB1 DNAJB6 DNAJB9 DNAJC15 DNAJC19 DNAJC21 DNAJC7 DNAJC8 DNLZ DNM2 DNMT1 DNPH1 DNTTIP2 DOCK2 DPP4 DPP7 DPY30 DR1 DRAP1 DSTN DUS1L DUSP1 DUSP16 DUSP23 DUSP5 DUT DYNC1H1 DYNC1I2 DYNLL1 DYNLRB1 DYNLT3 DYRK2 DZIP3 E2F4 ECH1 ECHS1 ECI1 ECI2 EDF1 EEF1A1 EEF1B2 EEF1D EEF1G EEF2 EEIG1 EEIG2 EFHD2 EGLN2 EGR1 EHBP1L1 EHD1 EIF1 EIF1AX EIF1B EIF2A EIF2S2 EIF2S3 EIF3A EIF3B EIF3D EIF3E EIF3F EIF3G EIF3H EIF3J EIF3K EIF3L EIF3M EIF4A1 EIF4A2 EIF4A3 EIF4B EIF4E3 EIF4EBP2 EIF4G1 EIF4G2 EIF4H EIF5 EIF5A EIF5B EIF6 ELK3 ELK4 ELMO1 ELOB ELOC ELOF1 EMB EMC10 EMC3 EMC4 EML3 EML4 EMP3 ENO1 ENSA ENTPD1 ENTR1 EPC2 EPRS1 ERCC5 ERGIC3 ERH ERLEC1 ERN1 ERO1A ERO1B ERP29 ERP44 ESD ESYT1 ESYT2 ETF1 ETFA ETFB ETHE1 ETS1 ETV3 EVI2A EVI2B EVL EWSR1 EXOC3 EXOC7 EXOSC6 FAM107B FAM117A FAM120AOS FAM162A FAM174C FAM204A FAM241A FAM50A FAM53C FAM76B FAM89B FASLG FAU FBL FBRS FBXL3 FBXL6 FBXO21 FBXO3 FBXO33 FBXO34 FBXO7 FCER1G FCMR FCRL1 FERMT3 FIP1L1 FIS1 FKBP11 FKBP1A FKBP3 FKBP5 FKBP8 FLII FLNA FLOT1 FLOT2 FLT3LG FMNL1 FMNL3 FMR1 FNTA FOS FOSB FOSL2 FOXP1 FOXP3 FTH1 FTL FUNDC2 FURIN FUS FXR1 FXYD5 FYB1 FYN FYTTD1 G3BP1 G3BP2 GABARAP GABARAPL2 GADD45A GADD45B GADD45GIP1 GALNT1 GAPDH GATA3 GBP2 GBP5 GDI1 GDI2 GFI1 GFM1 GFOD1 GHITM GIMAP1 GIMAP2 GIMAP4 GIMAP5 GIMAP6 GIMAP7 GLB1 GLIPR2 GLO1 GLRX5 GLS GMFG GNA13 GNAI2 GNAI3 GNAS GNB1 GNB2 GNG5 GNLY GOLGA7 GOLPH3 GPBP1 GPI GPR108 GPR171 GPR174 GPR183 GPR65 GPR68 GPS2 GPSM3 GPX1 GPX4 GRAMD1A GRK2 GRK6 GRSF1 GSDMD GSE1 GSK3A GSPT1 GSTK1 GSTO1 GTF2B GTF2F1 GTF2H5 GTF3A GTF3C6 GTPBP6 GUK1 GYG1 GYPC GZMM H1-10 H1-2 H1-4 H2AC20 H2AX H2AZ1 H2AZ2 H3-3A H3-3B H3C4 H4C3 HADHA HAT1 HAX1 HBP1 HCLS1 HCST HDAC1 HDAC2 HDAC7 HEBP2 HECA HEG1 HEXIM1 HIC1 HIF1A HIGD2A HIKESHI HINT1 HLA-A HLA-B HLA-C HLA-DPA1 HLA-DPB1 HLA-DRB1 HLA-E HLA-F HM13 HMGA1 HMGB1 HMGN1 HMGN2 HMGN3 HMGN4 HMOX2 HNRNPA0 HNRNPA1 HNRNPA2B1 HNRNPA3 HNRNPAB HNRNPC HNRNPD HNRNPDL HNRNPF HNRNPH3 HNRNPK HNRNPL HNRNPM HNRNPR HNRNPU HNRNPUL2 HOOK2 HOPX HPCAL1 HSP90AA1 HSP90AB1 HSP90B1 HSPA1A HSPA1B HSPA5 HSPA8 HSPA9 HSPB1 HSPE1 HTATSF1 HYCC1 IARS1 IARS2 ICAM2 ICAM3 ICE2 ICOS ID2 ID3 IDI1 IDS IER2 IER3IP1 IER5 IER5L IFI27L2 IFI44 IFI6 IFITM1 IFITM2 IFITM3 IFNGR1 IFRD1 IFT25 IGBP1 IK IKZF1 IL12RB1 IL12RB2 IL16 IL17RE IL21R IL23R IL27RA IL2RB IL2RG IL32 IL4I1 IL6ST IL7R ILF2 IMMT IMP3 INO80D INO80E INTS6 IP6K2 IPCEF1 IQGAP2 IRF1 IRF2 IRF2BP2 IRF9 IRS2 ISCU ISG20 ITGAE ITGAL ITGB1BP1 ITGB2 ITGB7 ITK ITM2A ITM2B IVNS1ABP JAK1 JAK3 JAML JAZF1 JMY JOSD2 JPT1 JTB JUN JUNB JUND KCMF1 KDELR1 KDELR2 KDM6B KGD4 KHDRBS1 KIAA0040 KIAA2013 KIDINS220 KIF21B KIF2A KIF5B KIF5C KLF10 KLF13 KLF2 KLHL28 KLRB1 KLRD1 KLRG1 KLRK1 KMT2A KMT2B KMT2D KMT5B KPNA4 KPNB1 KRAS KRCC1 KRT10 KRTCAP2 KTN1 LAGE3 LAMP1 LAMTOR1 LAMTOR4 LAMTOR5 LAPTM5 LARS1 LASP1 LAT LAT2 LAYN LBH LCK LCMT1 LCP1 LCP2 LDB1 LDHA LDHB LDLRAD4 LFNG LGALS3 LIMD2 LIME1 LIMK1 LIMS1 LLGL2 LMAN2 LMO4 LPIN2 LPXN LRP10 LRPAP1 LSM10 LSM14A LSM2 LSM3 LSM4 LSM5 LSM6 LSM7 LSM8 LSP1 LST1 LTB LTBP3 LY6E LY9 LYAR LYSMD2 M6PR MACROH2A1 MAD2L2 MAEA MAF MAGED2 MAGOH MAL MAML1 MAN1A1 MAN1C1 MAP1LC3B MAP2K2 MAP2K4 MAP3K2 MAP4K1 MAP7D1 MAPK1 MAPK12 MAPKAPK2 MAPRE1 MARCHF2 MARCHF7 MARCHF9 MARK2 MAST3 MAT2A MAT2B MATK MATR3 MAX MAZ MBD2 MBOAT7 MCAM MCL1 MCM3 MCMBP MCRIP1 MCUB MDFIC MDH1 MDH2 ME2 MEA1 MEAF6 MED1 MED29 MED30 MED4 MEF2D MEPCE MESD METAP2 METRN METRNL METTL15 METTL26 METTL9 MEX3C MFHAS1 MGAT1 MGAT4A MICAL1 MICOS10 MICOS13 MICU2 MIDEAS MIDN MIER1 MIF MITD1 MKNK2 MLEC MLLT6 MMADHC MMP24OS MOB1A MOB3A MORF4L1 MORF4L2 MOSMO MPC1 MPC2 MPHOSPH8 MPLKIP MPRIP MRFAP1 MRPL14 MRPL20 MRPL24 MRPL33 MRPL34 MRPL41 MRPL43 MRPL51 MRPL52 MRPL54 MRPL57 MRPS16 MRPS18B MRPS18C MRPS21 MRPS24 MRPS30 MRPS31 MRPS33 MRPS34 MRPS35 MRPS5 MRPS6 MSI2 MSN MTDH MTLN MTPN MVP MXD4 MXRA7 MYADM MYH9 MYL12A MYL12B MYL6 MYLIP MYO1E MYO1G MYO9B MZF1 MZT2A MZT2B N4BP1 NAA20 NAA38 NACA NAF1 NAMPT NAP1L1 NAP1L4 NASP NAXE NBL1 NBR1 NCAM1 NCKAP1L NCR3 NDFIP1 NDUFA1 NDUFA10 NDUFA11 NDUFA12 NDUFA13 NDUFA2 NDUFA3 NDUFA5 NDUFA6 NDUFA7 NDUFA8 NDUFA9 NDUFAB1 NDUFAF3 NDUFAF8 NDUFB1 NDUFB10 NDUFB11 NDUFB2 NDUFB3 NDUFB4 NDUFB5 NDUFB6 NDUFB7 NDUFB8 NDUFB9 NDUFC1 NDUFC2 NDUFS5 NDUFS6 NDUFS7 NDUFS8 NDUFV2 NECTIN3 NEDD8 NELFB NENF NEU1 NFATC2 NFATC3 NFE2L2 NFIC NFKB1 NFKB2 NFKBID NHERF1 NHP2 NIBAN1 NICOL1 NKG7 NME2 NME3 NMI NMRK1 NOL7 NOLC1 NONO NOP10 NOP53 NOSIP NPC2 NPM1 NPTN NR1D1 NR1D2 NR4A1 NR4A2 NR4A3 NRBP1 NRIP1 NSA2 NSMCE3 NSUN6 NUB1 NUCB2 NUCKS1 NUCLEOLIN NUDC NUDT3 NUDT4 NUDT5 NUFIP2 NUMA1 NUTF2 OAZ1 OCIAD1 OCIAD2 ODC1 OGT OLA1 ORAI1 ORMDL1 ORMDL2 OS9 OSBP OST4 OSTC OSTF1 OTUD5 OTULIN OXA1L P2RX4 P2RY10 P2RY11 P4HB PA2G4 PABIR3 PABPC1 PABPN1 PAG1 PAK2 PARK7 PARP1 PARP10 PARP8 PARVG PBX4 PBXIP1 PCBP1 PCBP2 PCED1B PCID2 PCNP PDAP1 PDCD10 PDCD2 PDCD4 PDCD5 PDCD6 PDCD6IP PDCD7 PDE3B PDE4D PDE7A PDIA3 PDIA4 PDIA6 PDLIM2 PDXK PEBP1 PER1 PET100 PFDN1 PFDN2 PFDN5 PFN1 PGK1 PGLS PHACTR2 PHB2 PHC1 PHF1 PHF11 PHF20 PHF23 PHPT1 PHYKPL PIK3AP1 PIK3CD PIK3IP1 PIK3R1 PIM1 PIM2 PIN1 PIN4 PITHD1 PITPNA PITPNM1 PJA2 PKM PKN1 PLAAT3 PLAAT4 PLCB1 PLCG1 PLEC PLEK PLEKHA3 PLEKHO1 PLP2 PNP PNPLA8 PNRC1 PNRC2 POLD4 POLDIP3 POLE3 POLE4 POLG POLR1D POLR1H POLR2A POLR2E POLR2F POLR2G POLR2I POLR2K POLR2L POLR3GL POMP POP5 PPA1 PPCS PPDPF PPHLN1 PPIA PPIB PPIG PPM1G PPM1K PPP1CA PPP1CB PPP1CC PPP1R10 PPP1R11 PPP1R12A PPP1R14B PPP1R15A PPP1R18 PPP1R35 PPP2CA PPP2R1A PPP2R3C PPP2R5A PPP2R5C PPP3CB PPP4C PPP4R2 PPP4R3A PPP4R3B PPP6C PPP6R1 PPWD1 PRDM1 PRDX1 PRDX2 PRDX5 PRELID1 PREX1 PRKAA1 PRKACB PRKAR1A PRKCSH PRKD2 PRKDC PRMT1 PRMT9 PRNP PRPF18 PRPF19 PRPF38B PRPF40A PRPF6 PRPF8 PRR13 PRR5 PRRC2B PSAP PSD4 PSENEN PSIP1 PSMA2 PSMA3 PSMA4 PSMA5 PSMA6 PSMA7 PSMB1 PSMB10 PSMB2 PSMB3 PSMB6 PSMB7 PSMB8 PSMB9 PSMC5 PSMD4 PSMD6 PSMD7 PSMD8 PSME1 PSME2 PSMF1 PSMG2 PSTPIP1 PTBP1 PTBP3 PTGES3 PTGIS PTMA PTMS PTP4A2 PTPN18 PTPN2 PTPN22 PTPN6 PTPN7 PTPRA PTPRE PUF60 PURA PVRIG PWP1 PYCARD PYCR2 QARS1 QKI R3HDM2 R3HDM4 RAB11B RAB14 RAB18 RAB22A RAB2A RAB3GAP1 RAB4B RAB5C RAB5IF RAB6A RAB7A RAB8A RABAC1 RABL6 RAC1 RAC2 RACK1 RAD21 RAD23A RALBP1 RALGAPA1 RALGDS RALY RAN RANBP2 RANBP9 RAP1A RAP1B RASA2 RASA3 RASAL3 RASGEF1B RASGRP1 RASSF1 RASSF5 RBBP4 RBBP6 RBCK1 RBIS RBL2 RBM17 RBM22 RBM23 RBM27 RBM3 RBM38 RBM4 RBM8A RBMX RBPJ RBX1 RCAN3 RCSD1 RECQL REEP5 REL RELA RER1 REST RETREG1 REX1BD REXO1 REXO2 RFC1 RFLNB RFTN1 RGCC RGL4 RGS10 RGS14 RGS19 RGS2 RGS3 RHEB RHOA RHOC RHOG RHOH RMND5A RNASEH2C RNASEK RNASET2 RNF11 RNF111 RNF125 RNF139 RNF145 RNF166 RNF167 RNF168 RNF181 RNF187 RNF19A RNF213 RNF220 RNF44 RNF7 RNH1 RNPEPL1 RNPS1 RO60 ROCK1 ROMO1 RORA RORC RRAS2 RRP36 RSBN1L RSL1D1 RSL24D1 RSRC2 RSRP1 RSU1 RTF1 RTF2 RTN4 RTRAF RUNX3 RWDD1 S100A10 S100A11 S100A4 S100A6 SACM1L SAMHD1 SAP18 SARS1 SASH3 SBDS SBF1 SBNO1 SCAF11 SCAMP2 SCAMP3 SCP2 SDCBP SDF2 SDF2L1 SDHAF2 SDHD SEC11A SEC11C SEC13 SEC14L1 SEC16A SEC31A SEC61B SEC61G SEC62 SECISBP2L SELENOF SELENOH SELENOK SELENOM SELENOS SELENOT SELENOW SELPLG SEM1 SEPTIN1 SEPTIN2 SEPTIN7 SEPTIN9 SERBP1 SERF2 SERINC1 SERINC3 SERP1 SERPINB1 SERPINB6 SERPINB9 SERTAD1 SET SF1 SF3A1 SF3B1 SF3B2 SF3B5 SF3B6 SFPQ SFT2D1 SH2D1A SH2D2A SH2D3C SH3BGRL SH3BGRL3 SH3BP1 SH3GL1 SH3GLB1 SH3GLB2 SHFL SHISA5 SHOC2 SIGIRR SIK1 SIK3 SIPA1 SIRAL2 SIRT1 SIT1 SIVA1 SKP1 SLA SLA2 SLAMF1 SLAMF7 SLC16A7 SLC25A3 SLC25A39 SLC25A5 SLC25A6 SLC2A3 SLC2A4RG SLC35D2 SLC38A2 SLC75A1 SLC7A5 SLFN5 SLIRP SLK SLTM SLU7 SMAD2 SMAP1 SMAP2 SMARCA5 SMARCC2 SMARCD1 SMARCD2 SMARCE1 SMC3 SMCHD1 SMCO4 SMDT1 SMIM20 SMIM26 SMIM29 SMIM3 SMIM7 SMURF2 SNF8 SNRK SNRNP40 SNRPB SNRPB2 SNRPD1 SNRPD2 SNRPD3 SNRPE SNRPF SNRPG SNRPN SNU13 SNW1 SNX10 SNX17 SNX3 SNX5 SNX6 SOCS1 SOCS3 SOD1 SON SP110 SP3 SPAG7 SPCS1 SPCS2 SPCS3 SPEN SPINK2 SPN SPOCK2 SPRING1 SPRY1 SPRY2 SPSB3 SPTAN1 SPTBN1 SPTLC1 SPTY2D1 SQOR SREK1IP1 SRF SRGN SRI SRM SRP14 SRP19 SRP72 SRP9 SRPRA SRRM1 SRRM2 SRSF2 SRSF3 SRSF4 SRSF5 SRSF7 SRSF9 SS18L2 SSB SSBP1 SSBP4 SSH2 SSNA1 SSR1 SSR2 SSR4 SSU72 ST13 STAG2 STAT1 STAT3 STAT5A STAT5B STAU1 STING1 STK10 STK17A STK24 STMP1 STN1 STOM STOML2 STRBP STUB1 STX4 STXBP2 SUB1 SUCLA2 SUCLG1 SUCO SUGT1 SUMO2 SUN2 SUPT16H SUPT4H1 SUPT5H SURF4 SUSD3 SUZ12 SVIP SYF2 SYNCRIP SYNGR2 SYNRG SYTL1 SYTL2 SYTL3 TAB2 TACC1 TADA3 TAF10 TAF11 TAF15 TAF1B TAF7 TAGAP TAGLN2 TALDO1 TAP1 TAP2 TAPBP TASOR TAX1BP1 TBC1D10C TBC1D20 TBCA TBCB TBCD TBX21 TBXAS1 TC2N TCEA1 TCERG1 TCF3 TCF7 TCIRG1 TDG TENT4B TENT5C TERF2IP TES TEX14 TEX264 TFAM TGFB1 TGFBR1 TGOLN2 TGS1 THAP11 THAP12 THRAP3 THUMPD1 TIA1 TIAL1 TIGIT TIMM17B TIMM8B TLE3 TLE5 TLN1 TM2D3 TM9SF2 TM9SF3 TMA7 TMBIM4 TMBIM6 TMC6 TMC8 TMCO1 TMED10 TMED2 TMED9 TMEM109 TMEM123 TMEM147 TMEM14B TMEM14C TMEM167A TMEM168 TMEM170A TMEM179B TMEM219 TMEM230 TMEM238 TMEM256 TMEM258 TMEM259 TMEM273 TMEM35B TMEM50A TMEM50B TMEM59 TMEM87A TMEM9B TMOD3 TMPO TMSB10 TMSB4X TMUB1 TMX2 TMX4 TNFAIP8 TNFRSF14 TNFRSF1A TNFRSF1B TNFRSF25 TNFRSF4 TNFSF12 TNFSF13B TNFSF14 TNIP1 TNRC6C TOB1 TOMM20 TOMM22 TOMM5 TOMM6 TOMM7 TOP1 TP53I13 TPM3 TPM4 TPP1 TPR TPST2 TPT1 TRA2B TRADD TRAF1 TRAF3IP3 TRAF5 TRAM1 TRAPPC1 TRAPPC10 TRAPPC12 TRAPPC5 TRAPPC6A TRAT1 TRIM28 TRIM8 TRIR TRMT112 TRPV2 TSC22D2 TSC22D3 TSC22D4 TSEN15 TSG101 TSPO TSPOAP1 TSPYL1 TSPYL2 TSR2 TSR3 TSTD1 TTC39C TUBA1A TUBA1B TUBA1C TUBB TUBB4B TUBGCP2 TUFM TUSC2 TWF2 TXK TXN TXN2 TXNDC17 TXNIP TXNL4A TZMP1 U2AF1 U2SURP UBA1 UBA52 UBALD2 UBAP2L UBB UBC UBE2B UBE2D1 UBE2D2 UBE2I UBE2L3 UBE2L6 UBE2M UBE2N UBE2R2 UBE2S UBE2V1 UBE2Z UBL5 UBQLN1 UBTF UBXN1 UBXN11 UCP2 UFC1 UFD1 UFM1 UHMK1 UPF1 UPF2 UPF3A UPP1 UQCR10 UQCR11 UQCRB UQCRC2 UQCRFS1 UQCRH UQCRQ URI1 USF2 USO1 USP14 USP16 USP7 UXT VAMP2 VAMP5 VAMP8 VAPA VASP VCP VDAC1 VDAC2 VEGFB VIM VMA21 VOPP1 VPS26B VPS28 VPS29 VPS35 VPS37B VPS4B VRK3 VSIR VTI1B WAC WAPL WAS WASF2 WASHC3 WASHC4 WBP1 WBP11 WDR1 WDR82 WDR83OS WHRN WIPF1 WRNIP1 WSB1 WTAP XBP1 XCL1 XCL2 XRCC5 XRCC6 XRN2 YBX1 YES1 YIPF5 YPEL3 YPEL5 YTHDC1 YTHDF1 YTHDF2 YWHAB YWHAE YWHAH YWHAQ YWHAZ YY1 ZAP70 ZBED5 ZBTB1 ZBTB16 ZBTB7A ZC3H12A ZC3H15 ZCCHC10 ZDHHC14 ZDHHC18 ZFAND5 ZFAND6 ZFP36L1 ZFPM1 ZFYVE28 ZMAT2 ZMIZ1 ZMYND11 ZNF148 ZNF207 ZNF217 ZNF24 ZNF331 ZNF384 ZNF639 ZNF652 ZNF655 ZNF706 ZNF721 ZNF800 ZNF862 ZNFX1 ZNHIT1 ZNRF1 ZNRF2 ZRANB2 ZSWIM6 ZYX

Column: 41467_2026_75231_MOESM13_ESM.xlsx-Supplementary_Data_11-gene_a
Genes (33): CCL5 CD160 CD47 CD48 CD52 CD58 CD96 CD99 CLEC2B ENTPD1 FASLG HLA-B HLA-E IGF2 IL15 IL18 IL4 KLRB1 LCK LGALS9 MICB NECTIN2 NECTIN3 PTPRC PVR RAET1G SEMA4D TGFB1 TGFB2 TGFB3 TNFSF14 ULBP3 VCAM1

Column: 41467_2026_75231_MOESM13_ESM.xlsx-Supplementary_Data_11-gene_b
Genes (36): ACKR1 ACKR2 ADORA1 ADORA2A ADORA2B ADORA3 ADRB1 CCR5 CD2 CD22 CD244 CD72 CD96 CLEC2D ESR1 FAS HAVCR2 IGF2R KIR3DL2 KLRC2 KLRF1 KLRK1 LTBR MRC1 NECTIN1 PILRA PLXNB1 PLXNB2 PPARA PTGER2 PTGER4 PTPRC SIGLEC10 SIRPG TIGIT TNFRSF14

Column: 41467_2026_75231_MOESM14_ESM.xlsx-Supplementary_Data_12-gene_a
Genes (35): CCL19 CCL5 CD160 CD47 CD52 CD58 CD96 CD99 CDH1 CEACAM5 COL3A1 CXCL16 FASLG FN1 HLA-E ICAM1 IGF2 IL2 IL21 KLRB1 LPAR2 MICA MICB NECTIN2 NECTIN3 NMU PVR RARRES2 SELPLG SEMA4D TGFB1 TGM2 TNFSF14 ULBP3 VCAM1

Column: 41467_2026_75231_MOESM14_ESM.xlsx-Supplementary_Data_12-gene_b
Genes (42): ADGRE5 ADGRG1 CCR1 CCR3 CCR4 CCR5 CCRL2 CD2 CD72 CD8A CD96 CLEC2D CXCR6 ESR1 FAS IGF2R ITGAL KLRC1 KLRC2 LTBR NECTIN1 NMUR1 NR1H2 PILRA PLXNB2 PLXNB3 PPARA PTGER1 PTGER2 PTGER3 PTGER4 PTPRC SELE SELL SELP SIGLEC10 SIRPG TGFBR3 TIGIT TNFRSF14 TNFRSF6B VSIR

Column: 41467_2026_75231_MOESM18_ESM.xlsx-Supplementary_Data_16-names
Genes (105): ABI3BP ACSL4 ACTG1 ADAMDEC1 ARFGAP3 ARHGEF17 ATP2B1 ATP5F1B BMP4 BMP5 BST2 CCDC68 CD164 CD4 CD44 CLMP CLSTN2 COL1A2 COL4A2 COL6A1 COLEC12 CRISPLD2 CYP7B1 DLC1 DMD DMKN DUSP1 EBF1 EEF1A1 EEF1G EEF2 EMP3 EXT1 FAM135B FAT4 FGFR1 FOXF2 FRZB FTH1 FTL GNAI1 GRIA4 GRIN2A H3-3A HGF HNRNPA0 HNRNPK HSD17B2 HSP90AA1 HSP90AB1 HSPA8 HSPB1 HTRA1 IGFBP3 IGFBP5 IGFBP7 ITGB1 LAMC3 LAPTM4A LRRFIP1 MFAP4 MMP2 NBL1 NCAM1 NDUFB4 NEGR1 NELL1 NLGN1 NMNAT3 NRG1 PALLD PDE4D PERP PLEC PPP1R14A PRKG1 PRSS23 PTGER4 PTGS1 PTN RBFOX1 RFTN1 RRBP1 SELENOF SEMA4D SERBP1 SERPINE2 SKP1 SLC2A3 SON SPARC SPARCL1 SPON2 STXBP6 THSD4 TMSB10 TMSB4X TNIK TRIOBP TSPAN4 UBB VCAN VOPP1 ZEB1 ZFP36L2
